Gene lists read by software from the paper's tables and supplementary files (Rummagene). Names were converted to human gene symbols, whatever the organism studied; row order is not kept.

Genes (602): ABCC4 ABCG2 ABHD5 ACAD9 ACP3 ACSL1 ACTL7B ACVRL1 ADAM28 ADAMDEC1 ADISSP ADORA3 ADRB2 AFG2B AHCYL2 AKIRIN2 ALPK1 ANAPC10 ANKRD22 AP5B1 APOBEC3A APOL6 AQP9 ARHGEF6 ARID5B ARL4C ARV1 ATG2A ATP8B4 AUH AVIL B4GALT5 BASP1 BATF2 BCL2A1 BCL2L13 BCL9 BHLHE41 BST1 BTG1 BTG3 BTK BTN3A3 BZW2 C12orf57 C5AR1 CA12 CALCRL CALHM1 CALHM6 CALM2 CARD19 CARD9 CARMIL3 CASP5 CBR3 CBX6 CCDC106 CCL13 CCL17 CCL23 CCL26 CCL3 CCL8 CCND1 CD14 CD1A CD1B CD1C CD274 CD300LF CD38 CD48 CD55 CD93 CDA CDK14 CDR2 CDR2L CEBPB CEMIP2 CENPB CES4A CFB CHST13 CIPC CISD1 CKAP4 CLCF1 CLDN7 CLEC4A CLEC4D CLEC4E CLEC5A CLIC2 CMTM8 CNPPD1 CNST COQ10B CP CPD CPVL CRH CRIP1 CRISPLD2 CTPS1 CTRL CXCL10 CXCL2 CXCL8 CXCL9 CYBB CYP27B1 DCAF4 DCANP1 DCP1A DCTPP1 DDIT3 DDX60 DEF6 DENND2D DENND5A DESI1 DHRS11 DLEU7 DNAJA1 DNMT1 DOCK5 DPY19L1 DPYSL3 DRAM1 DTX3L DUOXA1 DUSP23 DUSP5 DYNLT1 EBPL ECT2 EDN1 EEF2 EEF2K EEPD1 EGR1 EIF1 EIF3E ELF4 ELL2 ELL3 EMILIN2 EMP1 ENO2 EPAS1 EPB41L2 EPDR1 EPS8 EPSTI1 EREG ESPNL ESYT1 ETV7 EXOG F13A1 F3 FABP4 FAM107B FAM124A FAM20A FASN FCER1A FCER1G FCGR1A FCMR FEM1C FES FFAR2 FHOD1 FIS1 FKBP15 FLT3LG FNBP4 FOCAD FOLR3 FOSB FOXQ1 FPR2 FRMD3 FRMD4A FSCN1 FTH1 FXYD6 FYCO1 FZD2 G0S2 GABARAPL1 GALNT18 GALNT4 GATM GBP1 GBP2 GBP4 GBP5 GCHFR GFRA2 GID8 GIMAP4 GIMAP5 GJB2 GK GLS GOLPH3L GPC4 GPD1L GPR160 GPR183 GPR84 GPT GRAMD4 GSTP1 GTF2A2 GTF2H3 GUCY1B1 H1-0 H1-10 H2BC21 HADH HAPLN3 HARS2 HBEGF HELZ2 HERC5 HES6 HINT1 HIVEP1 HLA-B HLA-F HNRNPUL2 HOMER2 IDO1 IDO2 IER3 IFI27 IFI35 IFI44L IFI6 IFIH1 IFIT2 IFIT3 IFITM1 IGF2BP2 IGF2BP3 IKBKE IL1A IL1B IL27 IL27RA IL2RG IL6 INPP5D INTS3 IPCEF1 IRAG2 IRAK2 IRAK3 IRF1 IRF8 IRF9 ISG15 ISG20 ISOC2 ISYNA1 ITGAL ITGB7 ITK ITM2C JAKMIP2 KAT2A KCNE1 KCNJ2 KCNK6 KCNMB1 KCTD6 KIAA1671 KLHL6 KYAT1 KYNU LAP3 LAPTM5 LGALS3BP LILRA3 LILRB4 LIMA1 LIPA LMNB1 LONRF1 LYSMD2 LYZ LZTFL1 MACIR MAN1C1 MAOA MAP3K7CL MAP4K1 MAPKAPK3 MAT2A MCCC1 MCL1 MCU MCUR1 MFNG MFSD1 MGAM MGAT4A MGMT MGST2 MICALL1 MLPH MOCOS MOV10 MR1 MROH7 MRPL49 MS4A6A MT1F MT1G MT1H MT1M MT2A MTF1 MTHFD1L MTHFS MXD4 MYBPH MYC MYD88 MYL6 MYOF NAGA NAGPA NAMPT NCF1 NCOA7 NDFIP1 NDUFV2 NECAP1 NFE2L1 NFIX NINJ1 NME4 NMI NMNAT3 NPM3 NRBP2 NREP NRIP1 NSUN7 NT5C3A NUDT16 NXF1 OTUD1 P2RX4 P2RX7 P2RY11 PALLD PAQR4 PARM1 PARP1 PARP14 PARP9 PATL1 PBXIP1 PCED1B PCNX1 PDCD2L PDCD6 PDGFC PDHB PDXK PELP1 PER3 PFAS PFDN1 PGD PIEZO1 PIK3CB PIM1 PLAAT4 PLAGL2 PLAU PLCB2 PLEK PLEKHA7 PLSCR1 PLSCR3 PNRC1 POLD4 PON2 PPARGC1B PPM1F PPM1M PPP1R11 PPP1R14A PPP1R15A PPT1 PPTC7 PRKCE PRORP PSMA6 PSMB10 PSME2 PTGS2 PTN PTPN1 PTPRO PTRHD1 PTTG2 PUS7L QPRT RAB20 RAB30 RAB33A RAB35 RAB3IL1 RAB40B RAB7A RAB7B RAF1 RAMP1 RASAL1 RASGRP3 RBMS2 REC8 REEP5 RFX2 RGCC RGS16 RGS18 RHNO1 RHOQ RILPL2 RIPK2 RIPOR2 RMC1 RNASE6 RNF144A ROGDI RPL13A RPL22 RPL23A RPUSD4 RRP12 RRP1B RRS1 RSAD2 RSPRY1 RXRA S100A4 S100A8 S100A9 S1PR3 SAMD9L SASH3 SAT1 SBNO2 SCG5 SCO2 SCPEP1 SCRN1 SDSL SERTAD2 SESN2 SGSM2 SH3BP4 SHISA5 SHPK SIK1 SLAMF7 SLC11A1 SLC12A9 SLC15A4 SLC1A4 SLC1A5 SLC22A15 SLC25A37 SLC28A3 SLC31A1 SLC31A2 SLC33A2 SLC37A4 SLC38A6 SLC39A10 SLC41A2 SLC44A2 SLC46A2 SLC47A1 SLC6A12 SLC7A5 SLC7A7 SLC9A1 SLCO4A1 SLITRK4 SLX4 SMCO4 SMIM1 SMIM3 SNRNP25 SNTB1 SNX10 SNX29 SOCS3 SOD1 SOD2 SOS1 SOX8 SP140 SPG11 SPINT2 SPPL2A SPSB1 SRBD1 SRPRA SRSF7 SSPN STAB1 STAT1 STAT2 STING1 STK39 STX11 SUB1 SUCNR1 SUSD1 SYT17 TACC3 TAGAP TAP1 TBK1 TCF4 TCF7L2 TGFBI TIFA TIGD5 TLE3 TLNRD1 TMEM109 TMEM140 TMEM256 TMEM268 TMEM52B TMEM71 TMT1A TMT1B TNF TNFAIP2 TNFSF10 TNIK TNS3 TPRG1L TPST2 TRABD TRAFD1 TREM2 TRIM21 TRIM22 TRIM25 TSEN2 TTC9C TUBB3 UBAP1 UBASH3B UBE2J1 UBE2N UBL3 URI1 VAMP5 VASH1 VDAC3 VNN1 VPS36 VPS37C VSIG4 WARS1 WDCP WIPI1 XPNPEP2 XXYLT1 YWHAH ZBTB43 ZC3H12A ZDHHC8 ZFP69 ZFYVE21 ZNF281 ZNF296 ZNF34 ZNF366 ZNF410 ZNF428 ZNF438 ZNF467 ZNF573 ZNF823 ZNFX1
Column: 13058_2015_550_MOESM9_ESM.xlsx-M2M1_GES_-_genes_list-Gene_Symbol

Paper: PMC4389408
